Paper: PMC8361656
Gene lists read by software from the paper's tables and supplementary files (Rummagene). Names were converted to human gene symbols, whatever the organism studied; row order is not kept.

Column: 12885_2021_8617_MOESM6_ESM.xls-drug_information-Unnamed_4
Caption: 210 candidate drugs were identified and are shown in Table 1 and Additional file **6**  Additional file 6. Candidate drugs of lncRNA subtypes.xls
Genes (46): ACO2, AHCY, AKT1, ALAD, BCAT2, BCL2, BRD2, CA2, CDK7, CSNK2A1, CTSB, CXCL10, CXCR4, EGLN2, ERBB2, ESR1, EZH2, FDPS, FKBP1A, GLA, GSTP1, HSP90AA1, IDH1, IMPDH2, INSR, KIT, KLF4, LTF, MAPK10, MCL1, MMP2, NQO2, NR1H3, OPRK1, PARP1, PLAUR, PPIA, PRKDC, ROCK2, SIRT1, SLC25A4, TNF, TP53, TUBB2A, UGCG, UMPS

Column: 12885_2021_8617_MOESM6_ESM.xls-patient_information-Unnamed_1; 12885_2021_8617_MOESM3_ESM.xls-Supplementary_data_2_lncRNA_ma-Unnamed_3; 12885_2021_8617_MOESM2_ESM.xls-Supplementary_data_1_Results_o-Unnamed_3
Caption: 210 candidate drugs were identified and are shown in Table 1 and Additional file **6**  Additional file 6. Candidate drugs of lncRNA subtypes.xls
Genes (6): C2, C3, C4A, C5, C6, C7

Column: 12885_2021_8617_MOESM6_ESM.xls-patient_information-Unnamed_2
Caption: 210 candidate drugs were identified and are shown in Table 1 and Additional file **6**  Additional file 6. Candidate drugs of lncRNA subtypes.xls
Genes (47): ACO2, AHCY, AKT1, ALAD, BCAT2, BCL2, BRD2, CA2, CDK4, CDK7, CSNK2A1, CTSB, CXCL10, CXCR4, EGLN2, ERBB2, ESR1, EZH2, FDPS, FKBP1A, GLA, GSTP1, HSP90AA1, IDH1, IMPDH2, INSR, KIT, KLF4, LTF, MAPK10, MCL1, MMP2, NQO2, NR1H3, OPRK1, PARP1, PLAUR, PPIA, PRKDC, ROCK2, SIRT1, SLC25A4, TNF, TP53, TUBB2A, UGCG, UMPS

Column: 12885_2021_8617_MOESM4_ESM.xls-C1-Supplementary_table_4_1_DEGs_of_lncRNA_subtypes_C1
Caption: 1 and FDR < 0.01, the numbers of DEGs of each subtype identified were **4**  Additional file 4. DEGs of lncRNA subtypes.xls
Genes (421): AASDH, ABCC11, ABCC4, ABCC6, ABRACL, ACADSB, ACAT1, ACOX3, ACTN2, ADAM10, ADCY5, ADGRG6, AGPAT5, AHSA1, AIF1L, AIG1, ALCAM, ALDH2, ALDH3B2, AMOTL1, ANKRD10, ANKRD12, ANKRD17, ANKRD37, ANXA2, AP3S1, ARFGAP3, ARHGAP1, ARHGAP8, ARHGEF10, ARID2, ASB18, ATF3, ATF4, ATF6, B2M, BLMH, BRD2, BRD3, BTN3A2, C1orf56, C2CD2, C4orf33, CACUL1, CAMK2D, CAMK2N1, CAMLG, CAP1, CARMIL1, CASC3, CASP14, CASP6, CBX6, CCDC152, CCDC28A, CCDC73, CD163L1, CD36, CD47, CDK12, CDK2AP1, CDO1, CDV3, CEP164, CEP57L1, CHD9, CISD3, CKAP5, CLEC3A, CNOT7, CNTNAP2, COA4, COL21A1, COLGALT1, CPA4, CPB1, CRIPT, CSF3R, CSMD3, CSNK1G1, CST4, CST6, CSTA, CT45A1, CT45A3, CTSB, CTSH, CUTA, CWC25, CYB5R2, CYLD, CYP4X1, CZIB, DAXX, DCAKD, DCD, DCTN6, DDAH1, DDX24, DEFB1, DOCK8, DUSP1, ECHDC1, ECM1, EFHD1, EGR1, EIF4A3, EIF5, ELAPOR2, ELF3, ELF5, ENPP1, EPN2, EPO, ERBB2, ERCC1, ERRFI1, EXOSC4, EXTL2, EZR, FAM171B, FAM174B, FAM3B, FAR2, FBLIM1, FBXO36, FBXO9, FCGRT, FDFT1, FGF12, FKBP9, FOSB, FRMD4A, FRMD8, GET1, GET3, GLB1, GLDN, GLRX, GLTP, GNG12, GPRC5B, GPX1, GPX4, GRB14, GSDMB, GSTA4, GTF2A2, HACD3, HACL1, HBS1L, HENMT1, HILPDA, HLA-A, HLA-B, HLA-DPA1, HLA-E, IBA57, IDH1, IDH3A, IFITM2, IFITM3, IFRD1, IFT122, IGFBP2, IGSF3, IL1RN, IL6ST, INHA, INIP, INSR, INTU, IRF1, IRX3, ISG20, ISYNA1, ITGA2B, ITGB6, KIF13B, KIF9, KIT, KLF10, KLF4, KMO, LAGE3, LDAF1, LDHB, LGALSL, LIMCH1, LMO3, LRRC1, LYSMD1, MACROD2, MAD2L1, MAP3K20, MAPK10, MBNL1, MBOAT1, MCL1, MDK, MED13, MED24, METTL5, MGA, MGAT4A, MGP, MIEN1, MLLT3, MLLT6, MMAB, MMEL1, MPHOSPH6, MPV17, MRPL14, MRPL45, MRPL9, MRPS2, MSL1, MT1E, MT2A, MTFR2, MTSS1, MXRA8, MYLIP, MYO5C, NAMPT, NCAM2, NEIL2, NF1, NFAT5, NFIA, NFKBIA, NHSL1, NLRC5, NOTCH3, NPNT, NRIP3, NUP43, NUPR1, OAT, ODAM, OPTN, ORMDL3, OSBPL6, PADI2, PALMD, PBX1, PCGF2, PCMT1, PDHA1, PDK1, PDS5B, PER2, PEX3, PHACTR2, PIGR, PIK3C2B, PIK3C2G, PIP, PIP4K2B, PLAAT3, PLCB1, PLCD1, PLEKHA5, PLEKHJ1, PLXND1, PMPCB, PNMT, POLR2B, POT1, PPFIBP2, PPIL4, PPP1R14C, PPP1R15A, PPT1, PRCC, PROM1, PROM2, PRXL2A, PSMA1, PSMB3, PSMB8, PSMD3, PTPN13, PTPRC, PTPRS, PXMP4, PXYLP1, QKI, QPRT, RAB3D, RAD23B, RAP2C, RAPGEF4, RASSF3, RBM34, RBM47, RBM5, RBP1, REEP3, RFX2, RGPD2, RIOK3, RNF135, RNF141, RNF213, RORB, RPL23, RSRP1, RTCA, RUNX1, S100A10, S100A13, S100A7, S100A8, S100P, SAMD12, SCGB2A1, SCOC, SDC1, SDCCAG8, SDHAF3, SEC11C, SELENOK, SELENOP, SEMA3C, SERHL2, SESN1, SET, SF3B5, SFXN1, SHPRH, SIDT1, SIX1, SKP2, SLC30A7, SLC30A8, SLC35F2, SLC40A1, SLC6A20, SMIM14, SNAP23, SNRPN, SNURF, SNX14, SOCS7, SORBS2, SOX11, SOX4, SQSTM1, SRCIN1, SSR1, ST6GALNAC4, STAT3, STK11IP, STOML2, STRBP, STRN3, SULT1E1, SUPT20H, SUSD2, TAP1, TAPBP, TAT, TBC1D24, TBC1D3, TBC1D3F, TENT5A, TESMIN, TEX30, TFAP2B, TFPI, TGOLN2, THBS1, THRSP, TIMM8B, TMCO4, TMEM132A, TMEM237, TMEM25, TMEM45A, TMEM54, TNFAIP1, TNFSF10, TONSL, TOP2A, TOX4, TPD52L1, TRIM5, TRPA1, TSPAN1, TTC6, TUBGCP4, TUFT1, TXLNB, TXNIP, UBA6, UBL7, UGCG, UGDH, USP36, VAMP5, VMP1, VSNL1, VTA1, WASF3, WNT5A, YWHAE, ZBTB44, ZC3H4, ZDHHC13, ZFAND1, ZFAND2A, ZMYND8, ZNF185, ZNF22, ZNF451, ZNF511, ZNF518B, ZNF823, ZNRF2

Column: 12885_2021_8617_MOESM4_ESM.xls-C2-Supplementary_table_4_2_DEGs_of_lncRNA_subtypes_C2
Caption: 1 and FDR < 0.01, the numbers of DEGs of each subtype identified were **4**  Additional file 4. DEGs of lncRNA subtypes.xls
Genes (329): A2ML1, ACOT9, ACSL1, ADD3, ADGRF1, ADM, AK2, AKT1, ALCAM, ALDH3A2, ALDH9A1, ALOX15B, ANKRD42, APMAP, ARFGEF3, ASH1L, ASPH, ATF2, ATF3, ATP11B, ATP13A4, ATP2C1, ATXN1, B3GALNT2, B3GNT5, BACH1, BAIAP2L1, BANK1, BCL6, BCL9, BDH1, BHLHE40, BLZF1, BMERB1, BRINP3, BTG3, C1orf198, C1orf21, C1orf74, CALML4, CAPG, CAPNS1, CBLB, CBR3, CCDC14, CCND1, CCNG1, CCT8, CD82, CD83, CDCA7, CEACAM6, CEP70, CERS4, CHKA, CHMP4A, CHST9, CKB, CLDN1, CLDN10, CLEC3A, CLGN, COX20, CRACR2B, CREB3L4, CREBRF, CRISP3, CROT, CSRNP1, CXADR, CXCL17, CXCR4, CYBRD1, DBI, DCAF6, DDIT4, DECR1, DEDD, DEGS1, DEPP1, DESI2, DIO2, DIPK2A, DNAJA1, DNAJA4, DNAJB4, DTX2, DUSP6, ECHS1, ENPP3, ENSA, EP300, EPHX1, ETV3, F11R, FABP5, FABP7, FAIM2, FGD5, FGFR2, FHOD1, FKBP5, FKBP9, FNIP1, FOS, FURIN, FXYD5, GALNT2, GALNT3, GGT1, GLA, GLYATL1, GLYATL2, GNB5, GNMT, GPNMB, GPR160, GPR183, GPRC5A, GPX1, GSTP1, GTF3A, H2AC18, H2AC19, HGD, HLA-A, HOPX, HOXA10, HOXA5, HOXA7, HOXA9, HSD17B12, HSD17B7, HSPA1A, HSPA1B, HYPK, ID4, IGF1R, INPP5B, IQCB1, IRF4, IRF7, ISY1, ITPRID2, JMJD1C, JUNB, KCTD3, KLHL24, KRABD1, KRT23, LAMA3, LAPTM4B, LBR, LDLR, LGALS3, LIPH, LMO4, LRRC31, LTF, LY6E, LY86, LY9, MALL, MAP7D1, MBD4, MCL1, MGP, MIA3, MLLT3, MPC2, MRPL9, MSL2, MTF1, MUCL1, MYBPC1, NABP1, NBPF9, NCOA7, NDNF, NEBL, NECTIN4, NFIL3, NIBAN1, NKX3-1, NPC1, NPNT, NR1H3, NR4A2, NTAN1, NUDT8, NXF1, OAZ3, ODF2L, OR2A4, PALMD, PAX6, PCDH7, PCMTD1, PDCD6IP, PDE8B, PDP1, PHF20L1, PHLDB2, PIK3CB, PIK3R4, PIP5K1A, PLA2G2A, PLAAT4, PLAU, PLK3, PMAIP1, PMEPA1, PMF1, PNISR, PNP, PNPO, PPP1R10, PPP1R12B, PPP1R1B, PPP1R1C, PRICKLE1, PRPF18, PRSS48, PRUNE1, PTPN22, RAB30, RAP1GDS1, RAP2B, RASD1, RASGEF1B, RCAN1, RETREG1, RGPD6, RGPD8, RGS1, RGS2, RHOV, RIT1, RLF, RNF115, RNF168, RNF7, RPL22L1, RRAGC, RRP12, RUSC1, S100A13, S100A14, S100A16, S100A6, S100A8, SART3, SCGB2A1, SCGB2A2, SCNM1, SCPEP1, SCUBE2, SCYL3, SDR16C5, SELENBP1, SERPINB6, SERTAD1, SETDB1, SF3B4, SGK1, SHISA2, SHOX2, SIPA1L2, SIVA1, SLC12A1, SLC25A37, SLC2A3, SLC38A2, SLC40A1, SLC43A3, SLPI, SMIM7, SORD, SOX13, SPPL2A, SQOR, SRPRA, ST6GAL1, STIM1, STX19, SWAP70, TACSTD2, TAF10, TAGLN2, TANC1, TDRD1, TEX9, TFAP2B, TFDP2, TIMCC, TIPARP, TM7SF2, TMC5, TMEM150C, TMEM41A, TMPRSS2, TMSB15A, TMX4, TNFSF10, TNIK, TOPORS, TOX3, TP53BP2, TRIM36, TRPV6, TSC22D3, TSPAN8, TUT4, UAP1, UBAP1, USP15, VPS37B, VSIG10, WEE1, XPNPEP1, YAP1, YARS1, YOD1, YY1AP1, ZBTB11, ZFP36, ZNF143, ZNF217, ZNF669

Column: 12885_2021_8617_MOESM4_ESM.xls-C3-Supplementary_table_4_3_DEGs_of_lncRNA_subtypes_C3
Caption: 1 and FDR < 0.01, the numbers of DEGs of each subtype identified were **4**  Additional file 4. DEGs of lncRNA subtypes.xls
Genes (641): AAMDC, ABCE1, ABHD11, ABRACL, ACADM, ACOT8, ACP1, ACTR3, ADH5, ADI1, ADIRF, ADRM1, ADSS2, AFF3, AGO2, AGR3, AHCTF1, ALG8, ALKBH5, ANGEL2, ANKRD17, ANP32B, ANXA5, APEX1, APLP1, ARF1, ARID4B, ARID5B, ARLN, ARMC1, ARPC2, ARPC5, ASAP1, ASF1A, ASH2L, ASNSD1, ATF7IP, ATG5, ATIC, ATP5MC3, ATP6V1A, ATP6V1H, ATP8B2, ATRX, ATXN7L3B, AZIN1, B4GALT5, BAG4, BANF1, BAZ2B, BEX1, BPNT2, BRCC3, BROX, BST2, C1orf198, C4A, C4B, C8orf76, C9orf78, CA12, CACYBP, CALM3, CAMK2N1, CAP1, CAPRIN1, CASP4, CASP6, CAT, CCDC93, CCNG2, CCT3, CCT4, CCT8, CD2AP, CD37, CDC123, CDC73, CDK4, CEBPZ, CEP350, CFAP20, CFL1, CHCHD1, CIAO1, CIRSR, CISD1, CKB, CLTA, CMPK1, CNIH4, CNN3, CNOT7, CNOT9, CNPPD1, CNPY2, CNST, COG2, COMMD7, COPS4, COPS5, COPS6, CORO6, COX20, COX5B, CPB1, CPE, CPSF3, CPSF7, CRIPT, CSDE1, CSE1L, CSNK2A1, CSPP1, CST3, CSTA, CTNNA1, CTSD, CTTN, CWC22, CYC1, CYP4B1, CZIB, DARS1, DBI, DCTN6, DCUN1D5, DDB1, DDX1, DDX18, DEDD, DENND1B, DERL1, DESI2, DHX15, DKC1, DLD, DMAC1, DMTF1, DNAJB4, DNAJC10, DNTTIP2, DYNC1I2, EED, EEF1D, EFNA1, EFR3A, EHF, EIF2AK1, EIF2B4, EIF2S2, EIF3D, EIF3E, EIF3M, EIF4A1, EIF5B, ELMO2, ELOA, ELOC, EMC2, ENOPH1, ENY2, EPN2, EPRS1, ERCC3, ERLIN2, ESD, ESR1, ESRP1, ETFB, ETHE1, EVA1B, EXOSC8, FABP5, FAM91A1, FASTKD2, FBL, FBP1, FBXL7, FDPS, FH, FIBP, FIP1L1, FLAD1, FNBP1L, FOSL2, FOXA1, FOXN2, FOXO3, FUBP1, FYTTD1, GAB2, GABARAP, GCA, GCC2, GEMIN7, GFRA1, GFUS, GGPS1, GHITM, GMNN, GMPS, GNPAT, GPN1, GPX4, GRSF1, GSTM1, GSTM2, GSTM3, GTF3C2, GTPBP4, GUK1, H1-4, H2AZ1, H2AZ2, H4C14, H4C15, H4C3, HBS1L, HDAC2, HDAC3, HDDC2, HEBP2, HECA, HIKESHI, HIPK3, HLA-DRA, HMCES, HMGN3, HMOX2, HNRNPA3, HNRNPD, HNRNPK, HNRNPUL1, HSPB8, HSPD1, HSPE1, HUWE1, IDH1, IFI30, IFI6, IFIT1, IFITM1, IFITM2, IFITM3, INSIG2, INTS10, INTS4, INTS8, IRF2, IRF2BP2, ISG15, ITGB1BP1, IWS1, KANSL2, KCNE4, KCTD21, KIF5B, KLHL24, KLHL28, KMT2A, KMT2E, KMT5B, KNOP1, KPNA2, LAMTOR5, LAP3, LCLAT1, LDHB, LEPROTL1, LITAF, LPGAT1, LRP2, LSM1, LSM6, LYPLA1, LYRM2, MAGI2, MAGOHB, MAL2, MAN1A2, MAP3K2, MAPT, MAST4, MATN3, MBD4, MBNL1, MCM4, MDH2, MED8, METTL26, METTL5, MFF, MGP, MITD1, MMADHC, MOB4, MOV10, MPHOSPH6, MRFAP1L1, MRPL13, MRPL15, MRPL16, MRPL18, MRPL21, MRPL45, MRPL47, MRPL49, MRPL55, MRPS11, MRPS18C, MRPS30, MRPS5, MRPS7, MRPS9, MSL1, MTA3, MTDH, MTRES1, MYL12A, MZB1, NAA10, NAA38, NAA50, NAGK, NCBP2, NCKAP1, NDRG1, NDRG3, NDUFAF4, NDUFB9, NDUFC2, NDUFS1, NDUFS2, NDUFS7, NDUFS8, NELFCD, NFIB, NIFK, NOL8, NONO, NOP56, NOVA1, NPIPA7, NPIPB15, NSD3, NSL1, NTMT1, NUCKS1, NUP133, NUP35, NUP54, NUP62, NVL, OAS2, OCIAD2, ODC1, ODR4, OLA1, ORC3, ORC4, ORMDL1, OSGIN2, OXA1L, PA2G4, PABPC4, PAICS, PARN, PARP1, PBDC1, PCMT1, PCMTD1, PDCL3, PDE4B, PDHA1, PDP1, PEX13, PFN1, PGAM1, PGR, PGRMC2, PHB2, PHF10, PHF20, PHF20L1, PHLDA1, PHPT1, PIP, PLAAT4, PLEKHB2, PLP2, PLPBP, PLPP5, PLRG1, PNISR, PNKD, POLE3, POLG2, POLR2D, PON3, PPA2, PPIG, PPIL4, PPM1K, PPP1R14B, PPP1R7, PPP2CB, PPP2R1A, PQBP1, PRAME, PREX1, PRKRA, PRPF40A, PRPS2, PRSS23, PSAP, PSENEN, PSIP1, PSMA7, PSMB1, PSMC2, PSMC4, PSMC5, PSMD13, PSMD14, PSMD2, PSMG3, PTGES3, PTOV1, PUF60, PVALB, PYURF, QRSL1, RAB11FIP1, RAB14, RAB25, RAB29, RAB31, RAB33B, RAB4A, RAB7A, RABGGTB, RABIF, RAD21, RALA, RANBP2, RAP1A, RBIS, RBM34, RCC2, RCHY1, RCOR3, RDX, RELA, RETREG2, RGS10, RHOQ, RNASE4, RNASEH1, RNF114, RNF130, RNF139, RNF149, RNF167, RNF187, RNF19A, RNF20, RNF38, RO60, RPE, RPL22L1, RPL7, RPL7L1, RPS12, RSBN1L, RSF1, RSU1, RTL8A, RTN3, RTN4, RTRAF, RUSC1, RWDD1, S100A6, SAE1, SARNP, SCUBE3, SDCCAG8, SDHD, SEC31A, SEC63, SELENOW, SEPHS1, SERF1B, SERPINA3, SF3B1, SF3B3, SF3B5, SFT2D1, SFT2D2, SH3GLB1, SH3YL1, SHMT2, SIKE1, SLC1A2, SLC31A1, SLC35A1, SLC35F5, SLC7A2, SMARCA2, SMG7, SMS, SNCG, SNRPD2, SNRPG, SNX3, SPAG7, SPARC, SRSF10, SSB, STARD7, STAU1, STAU2, STEAP4, STIP1, STK17B, STOML2, STX12, STX6, SUCLG1, SUMO1, SUMO3, SUSD4, SYF2, SYNCRIP, SYT1, SYTL4, TAF2, TAGLN2, TALDO1, TANK, TARBP1, TARDBP, TATDN1, TCEA1, TCEAL8, TCL1B, TES, TFDP1, TFF3, TFRC, THBS2, THRSP, TIAL1, TIMCC, TIMM8A, TIMMDC1, TIMP1, TIMP3, TIPRL, TMC4, TMC5, TMEM101, TMEM109, TMEM183A, TMEM256, TMEM63A, TMEM68, TMPO, TMSB4X, TOMM20, TOPORS, TP53, TPM3, TRAM1, TRIM28, TRIP12, TSN, TSNAX, TSPYL5, TUBB, TUBB4B, TUT7, TXNDC17, TXNDC9, UBAP2, UBE2A, UBE2E3, UBE2F, UBE2K, UBE2L6, UBE2R2, UBE2V1, UBE2V2, UBE2W, UBE3C, UBQLN1, UBR4, UBR5, UCHL5, UHMK1, UMPS, UNC50, USP33, USP39, VEGFA, VIRMA, VOPP1, WARS1, WASHC4, WASHC5, WDR12, WDR45, WIPI1, XPO1, XPO6, XRCC5, YBX1, YIPF6, YTHDF2, YTHDF3, YWHAG, YWHAH, YWHAQ, ZBTB33, ZBTB41, ZC3H15, ZFAND1, ZFAND2B, ZFAND5, ZHX2, ZNF251, ZNF292, ZNF460, ZNF468, ZNF544, ZNF638, ZNF7, ZNF703, ZNF706, ZNF766

Column: 12885_2021_8617_MOESM4_ESM.xls-C4-Supplementary_table_4_4_DEGs_of_lncRNA_subtypes_C4
Caption: 1 and FDR < 0.01, the numbers of DEGs of each subtype identified were **4**  Additional file 4. DEGs of lncRNA subtypes.xls
Genes (408): AAK1, ABHD11, ACKR2, ACTG2, ADAM9, ADD3, ADGRG6, ADGRL2, ADIPOR2, AFMID, AFTPH, AGO2, AGR2, AHR, ALG8, AMMECR1, ANK3, ANO1, ANXA1, AP3S2, API5, AREG, ARHGAP26, ARHGDIB, ARL5B, ARMCX6, ARPIN-AP3S2, ARSG, ARSJ, ATOX1, ATP5MJ, ATP6V0E1, ATP6V1F, B3GNT2, B3GNT5, B3GNT7, B4GALT5, BACH1, BHLHE40, BHLHE41, BLOC1S2, BLVRB, BMP5, BPIFB2, BPTF, BST2, BTG1, BTN2A2, BTN3A1, BTN3A2, C16orf89, CA2, CAPN2, CAPN8, CAPS, CASC3, CBX4, CCL20, CCL4L1, CD200R1, CD44, CD59, CDC42EP3, CDK12, CEACAM5, CEACAM6, CEMIP2, CHCHD2, CHD6, CHURC1, CHURC1-FNTB, CIB1, CLCA2, CLNS1A, CNPY3, COA3, COA4, COX14, COX7C, COX8A, COXFA4, COXFA4L3, CPEB2, CRNKL1, CRTC3, CRYM, CTSL, CUL3, CXCL1, CXCL10, CXCL17, CXCL8, CYP3A5, DAPP1, DCTN1, DERA, DHCR7, DHX57, DIDO1, DPYSL2, DRC4, DUSP6, EIF3K, ELOVL5, EMC7, ENO2, ENTPD6, EPCAM, EREG, ETV4, ETV5, FAM110C, FAM9C, FBXL20, FEZ2, FLAD1, FLOT2, FOS, FRK, GABRP, GATA3, GBP1, GBP5, GDPGP1, GFPT1, GGA2, GINS2, GJB7, GMCL1, GMNN, GOLGA8B, GOLT1B, GRHL1, GRIA4, GSTA1, GSTK1, GSTP1, GTPBP2, H2AJ, H4C14, H4C15, HELZ, HIVEP2, HLA-A, HLA-F, HMGA2, HOOK1, HSD17B11, HSD17B12, HSPA1B, IDH2, IFI27, IFITM3, IGF2BP2, IGF2R, IRX2, ISG15, ITCH, ITPR2, KATNA1, KCNJ12, KDM5A, KIAA0753, KLF5, KLHL5, KPNA5, KRAS, KRT19, KRT20, KRT81, KRT86, LAMA5, LBR, LDLR, LGALSL, LIF, LIN28A, LMO3, LMO7, LTO1, LYST, LYZ, MAGED2, MAP2K3, MAP4K4, MAP7, MDK, MED1, MED31, MEIS1, MFAP3L, MGP, MGST1, MIA3, MIPEP, MISP, MITF, MLEC, MMD, MNAT1, MRPL15, MSL1, MT-ND4L, MT1G, MTRF1L, MUC19, MYC, MYO10, NADSYN1, NAPB, NCALD, NCOA7, NDST4, NDUFA13, NDUFB1, NDUFB2, NDUFC2, NFKBIE, NFKBIZ, NGRN, NIT2, NKX3-1, NLK, NLRC5, NR1D1, NSD2, NT5C2, NUDT19, NUP54, NUP93, NXN, OPN3, PALLD, PBDC1, PCF11, PCGF1, PCMTD1, PDIA6, PDLIM1, PEG10, PFDN5, PGGT1B, PGM3, PHF10, PJA1, PKIB, PLAU, PLAUR, PLCB1, PLCB4, PLEKHA2, PLEKHA5, PLEKHH2, PLK2, PLOD2, PLXDC1, PNISR, PNPO, POLG, PON2, POTEE, PPFIBP2, PPIP5K2, PPP1R12C, PPP1R14C, PPP1R15A, PPP3CA, PRDX1, PRKD3, PSENEN, PSMA5, PSMB8, PSMB9, PTAFR, PTPN12, PTPN13, PXDN, RAB11FIP1, RAB22A, RALB, RALGAPB, RASD1, RBP1, RBPJ, RBPMS, REEP5, RNF31, ROCK2, RORA, RPA3, RPL14, RPL15, RPL18A, RPL19, RPL22L1, RPL24, RPL27, RPL3, RPL36AL, RPL41, RPS13, RPS23, RPS26, RPS3, RPSA2, RRBP1, RUFY3, S100P, SCAF11, SCAF8, SCNN1A, SEC14L1, SELENOH, SELENOP, SEMA4B, SERTAD2, SGCE, SGMS2, SGPP2, SH3BGRL2, SHANK2, SHPRH, SIX2, SMAP1, SMARCA1, SNX9, SOD1, SOX2, SPAG1, SPP1, SPRED2, SPTSSB, SRBD1, SRGN, SRI, SSPN, SSR4, ST3GAL5, ST6GALNAC2, STARD4, STAT1, STK35, STK38L, STX1A, STXBP6, SUMF2, SUPT6H, TALDO1, TANK, TAOK1, TAP1, TBC1D3, TBC1D3F, TBX5, TCEAL9, TDO2, TEAD3, TECR, TFF3, TFPI, TIGAR, TIMM10, TIMM9, TMBIM4, TMED4, TMEM108, TMEM117, TMEM150C, TMEM176A, TMEM179B, TMEM214, TMEM35B, TMEM41B, TMX2, TNF, TNFAIP1, TOMM7, TPBG, TRAF3IP2, TRAF4, TRIP10, TSPAN12, TSTD1, TTC17, TULP3, TXLNA, TXNDC17, UBA52, UBD, UBE2C, UBE3D, UFL1, UGT3A2, ULBP2, VPS53, WDR83OS, WFDC2, WIPI1, YIPF3, ZBTB2, ZKSCAN8, ZNF146, ZNF160, ZNF165, ZNF286A, ZNF704, ZNF710, ZNG1F

Column: 12885_2021_8617_MOESM4_ESM.xls-C5-Supplementary_table_4_5_DEGs_of_lncRNA_subtypes_C5
Caption: 1 and FDR < 0.01, the numbers of DEGs of each subtype identified were **4**  Additional file 4. DEGs of lncRNA subtypes.xls
Genes (246): A2M, AARD, ACADSB, ADAMTS1, AFF4, AGR2, AHNAK2, AKIRIN1, ALDOC, ANXA1, AP3M1, APOD, APP, ARL4C, ARPP19, ATOSA, ATP5PB, ATP5PF, ATP8B1, B3GNT5, BGN, BPI, BST2, BUB3, C5orf46, CALB2, CALML5, CCDC107, CCN2, CD2AP, CD74, CDH19, CHI3L1, CHI3L2, CHMP5, CIAO2A, CLTA, CMBL, COA1, COL6A1, COL8A1, COPB1, COX7A1, CPNE8, CRABP1, CRIP1, CRYAB, CT83, CYB5A, DAZAP2, DMKN, DNAJA4, DSC3, DSG3, DUSP10, ECHDC1, ECI2, EFNA5, EHF, EIF1B, EIF4G2, ELAPOR1, ELOVL5, EN1, ERRFI1, FABP7, FBXO32, FIBP, FOXA1, FOXC1, FOXP1, FXYD5, GABRP, GALNT7, GLYATL2, GMNN, GPNMB, GPRC5B, GSTP1, GTF2A2, HBS1L, HEBP2, HLA-DRA, HORMAD1, ID4, IFI6, IFITM2, IFNGR1, INHBA, ISG15, ISLR, ITGB8, KDELR3, KHDRBS3, KIAA0040, KIF16B, KLK10, KLK5, KLK6, KLK7, KLK8, KRT14, KRT15, KRT16, KRT17, KRT18, KRT23, KRT5, KRT6B, KRT81, LEMD1, LGALS1, MALL, MARCKS, MEAF6, MGP, MIA, MLPH, MMP2, MMP7, MPZL2, MRPL24, MXD1, MYB, MYO6, NCCRP1, NCOA7, NDRG2, NDUFV2, NECTIN2, NIFK, NNMT, NPY1R, NQO1, NUCB2, NUDT4, NUPR1, OLA1, OPRK1, OSBPL3, PAM, PARD6B, PHACTR2, PI15, PIP4K2A, PLA2G4A, PLEKHB2, PLEKHF2, PLS3, PLXDC2, POLR3E, PPP1CA, PPP1R14C, PPP1R1B, PPP3CA, PRDX3, PRELP, PRLR, PSMA3, PSMC2, PSMC6, PSMD14, PTEN, PTX3, QRICH1, RAB11FIP1, RAB27B, RAP2C, RASEF, RBBP7, RDX, RHOB, RNF144B, RNF145, ROPN1, ROPN1B, RPA2, RTP4, S100A1, S100A10, S100A2, S100B, SAA1, SAA2, SCD, SCPEP1, SCRG1, SCYL2, SELENOP, SERPINA3, SERPINB5, SFRP1, SFXN2, SGCE, SHC4, SLC43A3, SLC6A14, SMIM22, SNRK, SOSTDC1, SOX10, SOX6, SPDEF, SPG11, ST3GAL6, ST8SIA1, SYAP1, SYNM, TACSTD2, TENT5A, TFF3, THBS2, TIMM10, TIMP3, TLR5, TMBIM4, TMED3, TMEM47, TMEM79, TNFAIP2, TPM2, TRIM2, TRIM29, TRMT112, TSC22D1, TSPAN1, TSPAN13, TUFT1, UAP1, UBE2B, UBE2K, UBE2N, UBE2V1, UGCG, UGDH, USP3, VEZT, VGLL1, VIM, WWP1, XBP1, YWHAQ, ZMYND8, ZNF521, ZNF567, ZNF91

Column: 12885_2021_8617_MOESM4_ESM.xls-C6-Supplementary_table_4_6_DEGs_of_lncRNA_subtypes_C6
Caption: 1 and FDR < 0.01, the numbers of DEGs of each subtype identified were **4**  Additional file 4. DEGs of lncRNA subtypes.xls
Genes (520): AARSD1, ABHD3, ABRACL, ACAA2, ACOT13, ADAMTS19, ADORA2A, AFF3, AGR3, AHSA1, AK4, AKR7A3, ALDH2, ALDH7A1, AMFR, ANKHD1-EIF4EBP3, ANKLE2, ANKRD10, ANKRD13A, ANKRD30B, ANKRD42, ANLN, AP1G1, APBB2, APOD, AREG, ARFGEF1, ARHGAP29, ARHGAP5, ARL1, ARL17A, ARL17B, ARL4D, ARL6IP1, ARMCX1, ATF1, ATF2, ATF3, ATF5, ATF7IP2, ATP5MC1, ATP6V0A1, ATRNL1, AURKA, AVPI1, BAG3, BCL2, BCL6, BEX3, BIRC3, BNIP2, BPTF, BRD2, C18orf21, CACYBP, CALM3, CAMLG, CAPG, CARD19, CASC3, CBR1, CBX1, CCDC47, CCNB1, CCNE2, CD55, CD83, CD99, CDC27, CDCP1, CDK16, CDK5RAP3, CDK7, CDKN3, CENPE, CEP290, CEP83, CFAP20, CHCHD7, CHKA, CKS2, CLEC2D, CLK4, CLU, CNIH4, CNN3, CNOT1, CNOT4, CNP, CNTRL, COA1, COASY, CPA6, CRIM1, CRIP1, CRIP2, CRISPLD2, CROT, CSTA, CTPS2, CTSV, CUL3, CXCR4, CYP4B1, DCLK1, DCP2, DDX5, DDX59, DDX60L, DEDD2, DEGS1, DHRS2, DHX40, DHX8, DIPK2A, DISP1, DLK1, DLX3, DNAJA1, DNAJA4, DNAJB1, DNAJC1, DNAJC7, DNAL1, DUSP5, DYNC2I1, ECI2, EGFL8, EGLN3, EHF, EIF1, EIF4A3, EIF5, EMP1, EOLA2, ERH, ERMP1, EXOC2, EXOC4, EZH2, FAHD2B, FAM114A1, FAM3B, FAR1, FARP1, FBXW7, FCGRT, FRS2, FTL, GALM, GBP2, GBP3, GINS2, GLA, GLMN, GLRX5, GLTP, GMFB, GMPR2, GNS, GOLIM4, GOLM1, GOSR2, GPHRA, GPRC5A, GRB14, GSTA3, GSTM3, GSTM4, GSTP1, H1-2, H2AC11, H2AC16, H2AC17, H2AC18, H2AC19, H2AC6, H2AC7, H2AC8, H2AJ, H2AX, H2BC12, H2BC15, H2BC21, H2BC9, H3C10, H3C4, H4C11, H4C14, H4C15, H4C5, H4C8, HACD3, HAUS1, HAUS7, HEATR5A, HEBP2, HELLS, HERPUD1, HEXIM1, HHEX, HIF1A, HIPK2, HMGN5, HNMT, HNRNPAB, HOXC6, HOXC9, HSD17B1, HSP90AA1, HSPA1B, HSPA2, HSPA4L, HSPA6, HSPA8, HSPD1, HUWE1, HYPK, ID2, IDI1, IER3, IER5, IFI30, IFI35, IFITM2, IFT25, IGFBP4, IKZF3, IL6ST, INPP4B, INTS2, INTS6, IRS1, IRX3, ISOC1, ISYNA1, JUP, KAT2A, KAT7, KCNK1, KIF22, KITLG, KLHDC10, KLHL15, KPNA2, KPNB1, KRT10, KRT19, KRT20, KRT8, KTN1, LAGE3, LARP4, LCMT1, LDOC1, LGALS3BP, LGMN, LRBA, LRRC37A2, LRRTM2, LTN1, LUC7L3, LXN, LY6K, LYPD3, LYPD6B, MAGED2, MAN2A1, MAOB, MAP1LC3B, MAP3K8, MBIP, MCM6, MCMBP, MED6, MEST, MFSD8, MGMT, MGP, MGST1, MICB, MKNK2, MPO, MRPS6, MSL1, MT1A, MTERF2, MTHFD1, MTRFR, MXD1, MXRA8, MYBL1, NBR1, NCAM2, NDST4, NDUFAF6, NECTIN4, NEDD4L, NFAT5, NFIB, NGDN, NKIRAS2, NKRF, NOL11, NOMO1, NOP56, NPIPB11, NPTN, NQO1, NSA2, NSDHL, NUDT21, NUDT4, NUP153, NUP93, NVL, NXF1, OCEL1, OFD1, OLA1, OLFML3, OSBPL1A, OSBPL8, PAICS, PCBP2, PCM1, PCNA, PDHB, PDLIM5, PDZD11, PEX2, PGGHG, PHEX, PHYKPL, PIEZO1, PITPNC1, PLAAT3, PLAAT4, PLK2, PNP, POF1B, POLG2, POLH, POP5, POTEC, PPM1D, PPP1R10, PPP1R3C, PPWD1, PRKAG2, PRKDC, PRPF39, PSMD11, PSME2, PTDSS1, PTGES3L, PTPRF, PTPRS, PTTG1, PVALB, QPRT, RAB30, RAB5C, RABGAP1L, RAD51C, RALBP1, RANBP17, RAP1A, RARS1, RASA1, RBBP6, RBM22, RBM28, RBMX, RCN1, RCOR1, RGS1, RGS16, RIOK3, RIPOR2, RND1, RNF103, RNF43, RPA3, RPAP3, RPL27, RPS6KB1, RRM2B, RSBN1, RSRP1, RUNDC1, RWDD2B, S100A13, S100A6, S100G, SC5D, SCUBE3, SCYL2, SDCCAG8, SDHB, SELENBP1, SEPHS2, SERPINA3, SERPINB6, SERTAD1, SESTD1, SETX, SHISA2, SIRT1, SKIC3, SLC16A4, SLC19A2, SLC27A5, SLC38A2, SLC5A3, SLC7A2, SLC7A8, SLPI, SMARCE1, SMC2, SMS, SNAI1, SNTB2, SOD1, SORL1, SOWAHC, SP140L, SPAG9, SPANXA1, SPANXA2, SPANXB1, SPANXD, SPARC, SPATA20, SPDYC, SPECC1L, SPTBN1, SPTSSA, SRGAP2, SRP54, STAG2, STMN1, SULT1A1, SYCP2, SYT1, SYTL2, TACC1, TAF9B, TCEAL8, TCF7L2, TERF1, TES, TFPI, TIMP3, TLK2, TM4SF1, TMED3, TMEM126B, TMEM131L, TMEM70, TMPO, TNFAIP8, TNFSF10, TNIK, TNPO3, TOB1, TOP2A, TPM1, TPMT, TRERF1, TRUB1, TSC22D3, TSPYL2, TTLL5, TUBA1A, TUBB2A, TUFT1, TXNDC16, TXNL4B, TYW2, UBE2D1, UBE2H, UBN2, UBR7, UGCG, UPK3BL1, UQCC5, USP32, USP38, VAT1, VCPIP1, VMP1, VPS25, VSTM2A, WASHC3, WDR44, WIPF2, WSB1, WWP1, YBX3, ZBTB10, ZC3HAV1, ZCCHC8, ZFAND2A, ZFYVE16, ZNF10, ZNF100, ZNF165, ZNF292, ZNF331, ZNF34, ZNF430, ZNF431, ZNF486, ZNF597, ZNF622, ZNF800, ZNF844, ZNF90, ZNF92

Column: 12885_2021_8617_MOESM4_ESM.xls-C7-Supplementary_table_4_7_DEGs_of_lncRNA_subtypes_C7
Caption: 1 and FDR < 0.01, the numbers of DEGs of each subtype identified were **4**  Additional file 4. DEGs of lncRNA subtypes.xls
Genes (927): AAMP, AARSD1, ABCA5, ABCB7, ABHD10, ABHD14A, ABHD14B, ABHD17C, ABHD2, ACAA1, ACADM, ACO2, ACOT4, ACOT7, ACOT9, ACSL1, ACY1, ADAM10, ADIRF, AFMID, AGK, AGTR1, AHCY, AIMP2, AK1, AK2, AK9, AKR7A3, AKT1S1, AKTIP, ALAD, ALCAM, ALG5, ALS2, ANAPC13, ANAPC7, ANKH, ANKRD29, ANKRD30B, ANKRD46, ANXA4, AP1AR, AP1M2, AP3S2, APEH, ARF4, ARFIP2, ARHGDIA, ARHGDIB, ARHGEF12, ARHGEF37, ARID5B, ARIH2, ARL16, ARL2, ARL4A, ARL6IP1, ARMC6, ARPC1B, ARPIN-AP3S2, ARRB1, ASNS, ASNSD1, ATP1B3, ATP5F1D, ATP5PD, ATP6V1A, B9D1, BARX2, BCAS1, BCAT2, BCKDHA, BCL2, BCL2L13, BET1, BMPR1B, BORCS5, BRK1, BSCL2, C11orf52, C14orf119, C15orf40, C1QBP, C3orf52, C7orf25, C8orf33, C8orf76, C9orf78, CACNB2, CALM3, CAMLG, CAPZA2, CARD19, CARMIL1, CARS1, CASC3, CBLL1, CBR4, CBS, CBX6, CCDC126, CCDC152, CCDC34, CCDC43, CCNB1IP1, CCPG1, CCZ1, CD320, CD37, CD58, CDK7, CDYL2, CEBPG, CENPV, CEPT1, CERS2, CFAP97, CGA, CGREF1, CHAC1, CHCHD10, CHCHD4, CHDH, CHMP4C, CINP, CISD1, CISD2, CISD3, CISH, CKB, CLASP2, CLCC1, CLCN3, CLDN12, CLDN7, CLIP1, CLPP, CLTB, CMC1, CMSS1, CMTM4, CNKSR3, CNN3, CNTN3, COA4, COBLL1, COMMD5, COMMD9, COPS6, COQ5, COQ9, COX15, COX5A, CPB1, CPEB2, CPSF2, CRBN, CRIP2, CRTAP, CRYAB, CSRP1, CTDSPL, CTSC, CXADR, CYB561D2, CYB5D2, CYC1, CYFIP2, CYP2R1, CYREN, DALRD3, DAPK3, DBNL, DCAF13, DCPH1, DCTN2, DCTN4, DDA1, DDAH1, DDAH2, DDOST, DDX10, DENND11, DEPTOR, DERL1, DESI1, DGKE, DHRS7, DHX29, DIAPH1, DIMT1, DIXDC1, DLD, DLX2, DMAC2, DNAAF11, DNAAF5, DNAJA3, DNAJC7, DNMT3A, DNPH1, DPH2, DRG2, DSP, DTD2, DTNA, DUS1L, DUSP14, DUSP16, DUSP6, DYNLT3, EBAG9, ECE2, ECHDC1, ECPAS, ECSIT, EEF1A2, EEF1AKMT3, EEF1D, EEF1E1, EEF2KMT, EGLN2, EGR1, EI24, EIF2B1, EIF3E, EIF3H, EIF3I, EIF3K, EIF3M, EIF4E3, EIF4EBP3, ELL3, ELOF1, ELOVL1, ELP6, EMB, EMC2, EMC3, EMC6, EMC7, EMG1, EML4, ENO1, ENOX1, ERBB4, ERCC1, ERCC3, ERICH2, ERMARD, ESRP1, ETFB, ETFRF1, ETHE1, EXOSC2, EXOSC4, EXOSC5, EXOSC7, F12, FABP5, FAH, FAHD1, FAIM, FAM107B, FAM120AOS, FAM162A, FAM168B, FAM216A, FAM219B, FAM47E, FAM47E-STBD1, FARSA, FASTKD4, FCHO2, FDX1, FECH, FIS1, FKBP11, FKBP1A, FLNB, FOS, FXN, FYCO1, FZD6, G6PC3, GABARAP, GAD1, GADD45GIP1, GAL, GAMT, GASK1B, GDAP1, GDF15, GEMIN6, GET1, GET3, GGH, GHITM, GLRX, GLS2, GNG10, GNG12, GNPDA2, GNS, GPATCH4, GPR108, GPR22, GPRC5A, GPRIN3, GRPEL2, GSTA4, GSTM1, GSTM3, GTF2F2, GTF3A, GTPBP10, GUCD1, GUF1, GULP1, GYG1, H2BC12, H2BC15, H3C4, H4C8, HACL1, HADHA, HARS1, HAUS1, HBA1, HBA2, HDDC2, HDDC3, HDHD2, HEG1, HERC3, HGD, HGH1, HIGD1A, HIGD2A, HIKESHI, HINT2, HIPK2, HLA-B, HMBS, HMGCL, HMGCS2, HMGN4, HMOX2, HPRT1, HS6ST2, HTATIP2, ICA1, ID3, IDH3A, IFITM3, IFRD2, IGFBP5, IL18, IL20RA, IMP3, IMP4, IMPA1, IMPDH2, ING3, INSIG2, INTS12, IP6K2, IRAK1, ISCU, ITGA2, ITGAE, ITPA, ITPRID2, IWS1, JAGN1, JPH1, KAT6B, KAZN, KCND2, KIAA1143, KIF9, KLHL42, KPNA1, KRCC1, LACC1, LAMA3, LAMTOR4, LAPTM4B, LARP1, LARS1, LDHB, LGALS3, LGR4, LIMCH1, LMTK2, LRP12, LRRC57, LRSAM1, LSM10, LSM4, LXN, LYPLA1, LYRM2, LYRM4, LYRM7, LYSET, LYSMD2, MAGED1, MAP4, MAPKAPK3, MAPT, MARCKS, MAST4, MBLAC2, MBP, MDH2, MDM2, MECR, MED11, METTL5, MFF, MFSD1, MFSD6, MGLL, MGP, MICAL2, MIEN1, MINDY1, MKKS, MON1A, MPI, MPLKIP, MPP1, MPST, MPV17, MPV17L2, MRFAP1L1, MRM2, MRM3, MRPL1, MRPL10, MRPL13, MRPL22, MRPL3, MRPL32, MRPL34, MRPL38, MRPL40, MRPL49, MRPL54, MRPL57, MRPS12, MRPS2, MRPS23, MRPS24, MRPS25, MRPS27, MRPS28, MRPS30, MRPS33, MRPS34, MRPS7, MRTO4, MT1A, MT1G, MTA3, MTCL1, MTERF4, MTURN, MXI1, MXRA7, MYD88, MYDGF, MYG1, MYH9, MYL12A, MYO1C, MYO3B, MZT2A, NAA38, NAE1, NBN, NCBP2, NDRG3, NDUFA10, NDUFAF2, NDUFAF3, NDUFAF4, NDUFB10, NDUFB9, NDUFS4, NDUFS7, NEK6, NFU1, NHSL2, NINJ1, NIPAL2, NIPAL3, NIPSNAP2, NIPSNAP3A, NIT2, NKX3-1, NLN, NLRP2, NME5, NMRK1, NOB1, NOP16, NOSTRIN, NPRL2, NQO1, NQO2, NSA2, NSMCE4A, NSUN4, NT5C3A, NTAQ1, NTMT1, NUB1, NUDCD3, NUP42, OGDH, OGFOD1, OLA1, ORAI1, ORC5, OSTF1, OSTM1, OTUD6B, OXR1, P4HTM, PAIP2, PAIP2B, PALLD, PALS1, PAM, PAM16, PARL, PBX1, PCCB, PCK2, PCMTD2, PDAP1, PDCD2, PDCD6IP, PDE4B, PDGFA, PDHB, PELO, PEX11B, PFKM, PGD, PGPEP1, PGRMC2, PHF20L1, PHLDB2, PHOSPHO2, PIGH, PIK3C3, PIN1, PIP4K2C, PIP4P2, PLAAT3, PLCXD2, PLEKHJ1, PLPP6, PLRG1, PLS1, PLS3, PMPCB, PNP, POC5, POLD2, POLK, POLR1D, POLR3C, POLR3H, POP7, PPA1, PPFIBP1, PPIA, PPIC, PPID, PPIL3, PPM1K, PPP1R7, PPP2R1B, PPP3CA, PRKACB, PRKAG1, PRKAG2, PRKAR2A, PRR15L, PRSS23, PSAT1, PSMA2, PSMD6, PSMD8, PSME2, PSMG3, PTDSS1, PTGR3, PTP4A3, PUF60, PUS7, PXK, PYCR1, PYROXD1, PYURF, QDPR, QTRT2, RAB17, RAB3D, RABGGTA, RABL3, RACK1, RAD1, RAD17, RAD23A, RAD50, RAD51C, RALA, RAMP1, RARS1, RBIS, RBM18, RBM28, RBM5, RCHY1, RCL1, REPIN1, REXO2, RFT1, RHEB, RHOA, RHOU, RMDN1, RMND5A, RNASEK, RNF141, RNF7, RNH1, RPF1, RPF2, RPL13A, RPL14, RPL22L1, RPL26, RPL29, RPL3, RPL30, RPL32, RPL4, RPL7, RPL8, RPP14, RPP25L, RPS19, RPS19BP1, RPS28, RPS9, RPSA, RPSA2, RPUSD4, RRAGD, RRAS2, RRM2B, RRP8, RSL24D1, RTCB, RWDD1, RWDD2B, S100A10, S100A14, SACK1F, SACM1L, SAMD13, SAMD4A, SAMM50, SAT1, SAT2, SBDS, SCAMP5, SCO1, SCOC, SCRIB, SCYL3, SDAD1, SDC2, SDF2, SDHAF2, SDHAF3, SDR39U1, SEC22C, SEH1L, SEMA6A, SERF1B, SERPINB6, SESN2, SFXN1, SFXN3, SFXN4, SGCB, SGSH, SH3BGRL, SH3BP4, SHISA5, SHMT2, SHROOM3, SIAH1, SKIC3, SLC1A5, SLC25A11, SLC25A20, SLC25A23, SLC25A26, SLC25A38, SLC25A39, SLC25A4, SLC25A46, SLC27A5, SLC30A5, SLC31A1, SLC31A2, SLC33A2, SLC35A4, SLC35F2, SLC35F6, SLC40A1, SLC43A1, SLC43A2, SLC48A1, SLC7A1, SLC7A2, SLC9D1, SLCO4A1, SLMAP, SMAD1, SMAD2, SMDT1, SMIM20, SMIM30, SMKR1, SMN1, SMOC2, SMPDL3A, SMPDL3B, SMUG1, SNRNP25, SNRNP35, SNTB1, SNX1, SNX17, SNX18, SNX2, SOCS2, SPAG1, SPAG7, SPART, SPRYD3, SPRYD4, SPTSSB, SRA1, SRI, SRM, SSTR2, ST6GALNAC4, STAP2, STAT2, STAU2, STEAP1, STEAP2, STEAP4, STK3, STN1, STOML2, STX10, STXBP2, SUN1, SURF2, SUSD6, SYBU, SYCP2, SYPL1, SYS1, SYTL2, TARS1, TATDN1, TAX1BP3, TBC1D16, TBC1D4, TBCB, TCAF1, TCAIM, TCTA, TEX264, THAP4, THAP6, THEM6, THG1L, THUMPD3, TIGAR, TIMM9, TKT, TLE5, TM4SF18, TMA16, TMED3, TMED8, TMEM106B, TMEM106C, TMEM11, TMEM115, TMEM126B, TMEM144, TMEM167A, TMEM192, TMEM25, TMEM267, TMEM268, TMEM38B, TMEM41A, TMEM43, TMEM64, TMEM69, TMEM70, TMEM80, TMSB10, TMX2, TNFRSF12A, TNFSF10, TOM1L2, TOP1MT, TP53I11, TP53INP1, TRAPPC5, TREX1, TRIP6, TRIQK, TRMT1, TRNT1, TSKU, TSLIG1, TSPAN12, TSPAN6, TSR1, TST, TTC39A, TTC39C, TTC4, TTLL12, TUBB6, TUBE1, TUFM, TVP23B, TXNL4A, TYW1, TYW2, TYW3, UACA, UBAC1, UBE2D4, UBE2E2, UBE2F, UBE2G2, UBE2W, UBE3C, UBL7, UBLCP1, UBR3, UCP2, UQCC5, UQCRB, UQCRC1, UQCRFS1, USP2, USP39, USP48, VAMP5, VDAC1, VDR, VPS26C, VPS41, VPS4A, VPS50, VPS51, VTI1B, WDR12, WDR41, WWC1, XPC, XPOT, XTBD1, YAE1, YARS1, YIPF1, YWHAZ, ZBTB25, ZBTB38, ZBTB40, ZC3H8, ZFAND1, ZFAND2B, ZFP36L1, ZFP62, ZFTRAF1, ZHX1, ZNF121, ZNF320, ZNF511, ZNF532, ZNF561, ZNF562, ZNF587, ZNF587B, ZNF593, ZNF626, ZNF639, ZNF66, ZNF706, ZNF737, ZNF776, ZNF780A, ZNF91, ZP3, ZSWIM7, ZSWIM8
